Paper: PMC5198113
Gene lists read by software from the paper's tables and supplementary files (Rummagene). Names were converted to human gene symbols, whatever the organism studied; row order is not kept.

Column: main.nxml--Gene_symbol
Caption: the S4D and Tiam1 as the first hit with a correlation coefficient of 0.87 (**Table 1**)  Results of the Mirrortree Analysis, Looking for Proteins That are Predicted to Interact With the Intracellular Portion of S4D (Amino Acids 756-862). The Amino Acids for the Domain of Each Protein Predicted to Bind are Shown in the Third ColumnTIAM1FRMPD2PDZD8RGS12PDZK1
Genes (5): FRMPD2 RGS12 PDZK1 TIAM1 PDZD8
